Paper: PMC6607105
Gene lists read by software from the paper's tables and supplementary files (Rummagene). Names were converted to human gene symbols, whatever the organism studied; row order is not kept.

Column: ol-18-02-1372.nxml--Gene_symbol
Caption: dehydrogenase kinase isozyme (PDK), pyruvate dehydrogenase (PDH), and hypoxia-inducible factor 1 (HIF-1) were selected (**Table I**)  Identification of 15 candidate genes that are associated with the tri-carboxylic acid cycleSLC2A1LDHCLDHAL6BLDHAPDK2PDK3PDK1LDHAL6APDHA1HIF1APDHA2PDK4SLC2A3PDHBLDHB
Genes (15): PDK4 SLC2A3 LDHAL6B PDK1 LDHAL6A PDK2 PDK3 LDHA LDHC SLC2A1 PDHB HIF1A PDHA2 LDHB PDHA1
